Gene lists read by software from the paper's tables and supplementary files (Rummagene). Names were converted to human gene symbols, whatever the organism studied; row order is not kept.

Genes (5): THSD7B, LIMCH1, GRIA1, PYHIN1, NUDT12
Column: fgene-04-00304.nxml--Unnamed_15
Caption: the adjusted −log10(P) values for both SBP (Figures 1 and 3) and DBP (Figures **2**)  SNPs with Suggestive Association (P-value ≤ 1 · 10−6) for SBP and DBP in African Americans; Interaction Effect in the Presence of the Main EffectID3-MDS2PYHIN1THSD7BCHL1-LOC402123LIMCH1NUDT12GRIA1SV2B-SLCO3A1

Paper: PMC3872290
